Paper: PMC5662602
Source: Rummagene, which extracts columns of genes from supplementary tables. Genes are given as human symbols even where the study used another organism, and not in the table's order.

Column: 41598_2017_Article_14067.nxml--Gene_s
Caption: line with the reduction in cancer cell growth elicited by APRT silencing in Fig. **2**  List of essential and synthetic lethal genes for the biosynthesis of polyamines obtained in our cancer study once PNP annotation was corrected. With respect to Table 1, PNP and APRT are removed as synthetic lethal genes, while APRT now appears as essential geneAMD1MTAPODC1SRMAPRTMAT1A & MAT2AMAT1A & MAT2BARG1 & OAT
Genes (5): MTAP, SRM, ODC1, AMD1, APRT
